Paper: PMC11035902
Gene lists read by software from the paper's tables and supplementary files (Rummagene). Names were converted to human gene symbols, whatever the organism studied; row order is not kept.

Column: CJP2-10-e12374-s001.pdf-0-PIK3CA
Genes (24): TGFBR2, BRAF, POLQ, PIK3R1, RAF1, TAF1B, KRAS, TP53, APC, RPL22, PPP2R1A, ATR, ARID1B, ASTE1, CTNNB1, TTK, MSH2, MSH6, ERBB2, COBLL1, AR, ARID2, SMARCA4, FBXW7

Column: CJP2-10-e12374-s001.pdf-0-EGFR
Genes (24): ERBB3, TEAD2, POLE, BRCA2, ARID1A, ARAF, SLC23A2, TMBIM4, CREBBP, CCNE1, BLM, ATM, IDH2, NRAS, RNF43, WT1, PBRM1, KMT2A, B2M, MAP2K2, JAK3, TSC2, SMO, CIITA

Column: CJP2-10-e12374-s001.pdf-0-SF3B1
Genes (24): GNAS, NOTCH4, NOTCH3, NOTCH1, ASXL1, ROS1, CHEK2, KLHL27, SETD2, AMER1, NOTCH2, FGFR3, ERBB4, MTOR, EP300, PDGFRA, PTCH1, PALB2, MAP3K1, CTCF, CCDC150, ATRX, MLH1, AIM2

Column: CJP2-10-e12374-s001.pdf-0-JAK2
Genes (24): DNMT3A, MEN1, DICER1, CDKN2A, FGFR4, QKI, SPOP, GATA3, FGFR2, BRCA1, PTEN, NF1, RET, STAG2, MAX, KDR, ALK, CASP5, AKT1, TSC1, RAD50, SMAD4, FGFR1, MDM2

Column: CJP2-10-e12374-s001.pdf-0-BAP1
Genes (24): MET, RUNX1, H3C2, CDK12, PTPN11, CDKN2B, MYC, CDK4, AURKA, DAXX, EZH2, CDKN1A, STK11, GNA11, NBN, RB1, CDKN1B, JAK1, MAP2K4, NTRK1, PIK3CB, KIT, CCND1, CACNA1E

Column: CJP2-10-e12374-s001.pdf-0-AKT2
Genes (24): JUN, RAD21, SOS1, SLCO1B1, HRAS, H3-3A, RAC1, RPL5, ZNF395, MUTYH, CSF1R, HGF, FLT1, RHOA, GNAQ, NF2, MAP2K1, CD274, IDH1, VHL, NFE2L2, PHF6, MAPK1, TET2

Column: CJP2-10-e12374-s001.pdf-0-FLT4
Genes (24): AKT3, MPL, SLC22A1, LAMA2, UGT1A6, SRC, KDM6A, CYP2D6, CHD7, ABCC2, SHOC2, IL2RA, MST1R, ERG, TYK2, CEBPA, MED13, YES1, TRRAP, ESR1, DDX3X, CYP2A6, NELL2, HNF1A

Column: CJP2-10-e12374-s001.pdf-0-ABL2
Genes (19): PDGFRB, ABCB1, CYP2C19, FSTL5, LTK, CBL, MYD88, RARA, TAS2R38, RARB, SLC31A1, NPM1, CYP19A1, DDR1, ABL1, RXRB, INPP4B, DDR2, RXRA
